Paper: PMC10681392
Source: Rummagene, which extracts columns of genes from supplementary tables. Genes are given as human symbols even where the study used another organism, and not in the table's order.

Column: medi-102-e36070.nxml--Gene
Caption: further evaluated the diagnostic efficacy of these 11 genes using ROC curves in the GSE1**3**  AUC of hub genesAK2CREBZFGZMHLARP1BNRLNUMBLPDK4PER3RXFP1SCO2VDAC3P1
Genes (10): AK2 CREBZF GZMH LARP1B NRL NUMBL PDK4 PER3 RXFP1 SCO2
